Paper: PMC8050122
Source: Rummagene, which extracts columns of genes from supplementary tables. Genes are given as human symbols even where the study used another organism, and not in the table's order.

Column: 11357_2021_329_MOESM3_ESM.xlsx-Edited_results_gene_expression-Table_S1_Differentially_expressed_genes_comparing_the_different_ages_DESeq2
Caption: the 15 samples (G50 (n=5), G60 (n=6), G70 (n=4)) resulted in 380 million reads (**2**)  (XLSX 217 kb)
Genes (1637): UBXN11, AGTR1, KRABD3, XPO1, NCEH1, MARCKS, PPP1R13B, CD83, PLLP, TMED2, FGD6, CDH12, DUOX1, BRCC3, FXYD5, SLC22A3, DES, KLHL26, EFNA5, HSPA6, CADPS2, RPS12, ADGRB3, PAX6, SCARF1, PRPS2, SRRT, RCBTB2, DNASE1, WNT11, MLLT6, KIF3C, SWT1, HMGB1, ZBTB37, SDC3, EIF4A3, PRKAR1B, RPL11, WNT5A, ORC3, ECE2, PRXL2A, TIMM8B, MDK, PLEKHG3, GALNT18, AGAP1, MAP3K11, EDN1, TRIM26, NECTIN1, MIMS2, SLC29A2, RGR, OLFML2B, CDON, CDH3, EFEMP1, MAP3K10, OSCP1, RPL19, TFCP2L1, RNF152, MPZL3, CAMKK1, SLX4, KCND3, THOP1, GAREM1, SHISA5, ITPK1, SOX2, TTC7A, OCRL, TNIK, MVD, UBL4B, BHMT2, GGT7, TEAD1, CHGB, FAM131A, ANO6, SLC1A1, TIPRL, CDHR1, NOS3, ZNF677, TMEM106B, CA11, SYNDIG1, NMNAT2, NUDT21, ACSL3, FAM219B, SOCS3, CRELD1, SAFB, CHI3L1, EIF3E, UBN1, POP5, EMILIN1, ANXA2, TBX15, PLBD1, GLUD1, LINGO1, VPS37A, RAB3IL1, LRSAM1, GPR37L1, SORBS3, STXBP6, KCNJ2, CDC23, PPP1R9B, SUCO, GIT1, TUBB, NID2, SBF1, TBL1XR1, RNF207, SLC35G1, FKBP14, RGS11, TM9SF3, GNPDA2, CFAP210, PRR12, CDK10, ATG13, DLGAP1, KCTD17, AHI1, GRIN2A, PLCD3, ME3, ADCY9, RGS12, ATP6V0E2, ASB13, SIN3B, MAPRE3, ZMIZ2, NRSN2, CDC42EP5, SLC26A2, ADGRB2, SLC7A5, PALS2, LETM1, ITPKB, CSE1L, MAOA, MAOB, CEP250, TIPARP, FLRT2, FAM162A, FAM13C, SLC30A6, MT1M, RAB10, NACAD, RPL30, MCMBP, PLCB3, FAM169A, CABIN1, CALM1, PCDH1, WDFY1, SLC43A1, WNT2B, SETD1A, MELTF, GPRASP1, UBXN4, NIM1K, MAN1C1, SLC9A7, LRAT, MSI1, DNAH10, SLC2A1, HNF4A, CTSK, DAPK2, ERGIC2, UST, GDI2, LAPTM4B, MAP4, PRICKLE1, EBF1, KIFC2, TDRD9, RHOBTB1, VPS9D1, MARCHF2, GABRA4, DHCR24, APC2, ULK3, TM4SF18, SYPL1, ECEL1, ZIC1, FOXP1, FUCA2, SYT13, MRC2, SAP30BP, TTBK1, ADAMTS1, KCNT2, TPPP, GRAMD4, DAD1, WSCD2, SLC6A17, LCORL, ADCY4, IGFBP2, WHRN, GNB4, RBFOX3, COBL, TRPV4, ANPEP, FPR3, PLD1, MGP, TPRG1L, CCN3, MKNK2, FAM193B, TNFRSF10B, FRAT2, ESRRB, EZR, PPP1R12C, LGMN, CLCN7, FYB1, CCND3, NADK, CTNND2, NAPEPLD, CCDC14, AKR7L, LHFPL2, SALL4, GAS2L1, MDGA2, DTNA, CDH1, PPARG, SLC25A42, ITM2B, NAALAD2, PTBP3, CDH26, SHBG, SLC25A18, ZIC2, ATP1A1, GUK1, BNC2, MAF, ADAMTS3, PDK4, LANCL1, ABR, DMAC2L, OSR1, OBSCN, SYNE3, LRRN2, WDR13, SAP18, SLC38A2, SHC3, ASNS, CMTM7, CDK5, TAOK2, SH2B1, MAP7D1, CLEC10A, ZNF648, ITGA9, ARL4A, PHLDA1, STX7, KCNH3, AKT1, NSG2, CEND1, POU6F2, ACER2, SORD, ADARB1, INPP5E, SGTA, TSN, PTP4A1, SPHK2, GPT, RNF187, ACBD7, TSEN34, RPS18, ASIC1, CDIP1, CRPPA, VIM, KCNA5, CGNL1, RNF44, LRRC8A, TMED10, LYNX1, SERTM1, PPP2R2C, ARF4, HSD17B14, SYNC, BAIAP2, CDHR3, DSCAM, CYP3A5, POLR3H, HSPB7, MAN2A2, CSPG5, ALDH7A1, MARCO, CBX6, TSPAN6, SOX12, ABI3BP, ADD3, ULK1, GLUL, SCUBE1, MYORG, COPZ2, MRPL11, MAST3, EXTL3, ASF1A, HES4, RTN4RL1, VWA5A, PRKD3, NFASC, PPFIA4, CRABP1, B3GALT5, CERS4, KLF4, CAPN15, PGBD5, TBC1D1, PSD2, LAMA3, MAP2, WSCD1, ZFYVE21, ANXA3, JADE1, THAP12, ANKAR, CRB1, CYB561D1, IFT25, CTSO, SEPTIN7, NUDT16, TMEM38A, GTPBP6, PCOLCE, SGIP1, SLCO1C1, LRCH1, ROGDI, SLC4A8, ANKRD18A, GAB1, NRG3, TMOD3, CDC25B, MAPK8IP3, CLOCK, CLTC, MYOCD, SOSTDC1, RAB39B, BCAR3, ZFPM2, CPXM1, SEPTIN2, RHPN1, NDRG4, KIF1C, ABCB9, HMCN1, SCD, NAALADL1, PDGFRL, SERPINE2, TOP1MT, KLHL21, HMGN1, TMEM132B, BARX2, GTF2IRD1, BCKDHB, MLXIPL, SESTD1, RPL24, FRMD6, SLC25A23, ALDOC, STEAP2, TBX3, RCAN1, LIMA1, HSPH1, SLC16A2, NECTIN3, GYS1, AGFG2, CCDC88B, PI4KA, RAB31, DCLK2, TNFRSF14, SNTG1, FOXK2, CFH, CASP10, KCNB1, PDCD6IP, SGK1, CASKIN2, DPYD, MRGPRF, CCDC85C, ADAMTSL1, CCDC57, CACFD1, RSPH1, SAR1A, SULF2, PHYHIP, NBPF12, TWF1, LRRC10B, REC8, LMTK1, ABCA2, OGN, RELN, AKIRIN1, GFPT1, SYNPO, RYR3, CYP4Z1, SGMS2, SPRED3, KIAA0513, SELENOT, TMOD1, PRG4, SLC6A20, WARS1, DLG4, SCARB1, GJA5, C14orf132, USP2, SGSM2, GPAT3, LILRB5, PEAR1, SLC47A2, HS1BP3, TP73, SYT1, THBS2, TMEM184B, PCARE, CLN8, CYTIP, FASN, SLC14A1, APCDD1, FBP2, PHRF1, B4GALT6, AKR1C8, PRDM16, MPP2, GNLY, LRRC3, SAMD11, WARS2, SCARB2, ALG13, CDHR5, CMBL, GNG7, UBE2N, SMIM10L2B, XRCC3, POLB, CAMSAP3, PADI2, WNK3, FSD1L, CKMT2, NPM1, CLIP2, DOC2B, ITGA7, PLEKHG1, CMIP, WDR86, DIO2, SIX1, RBM38, ADAMTS9, STT3B, DPY19L1, GPRIN2, PRR14, PLSCR4, NUCKS1, MAGEE1, UBE2Q2, SAMD15, PLIN4, TSHZ2, COL2A1, CELF4, MPZL2, KLHDC7A, STUM, ABCC1, KCNMA1, TWSG1, LRRC17, PHIP, LMO3, RLIM, EMP1, ADORA1, IQSEC1, CHRNA7, RGS1, MAPT, HSPG2, TOM1L2, IFT70A, SYT11, CMPK1, TMEM259, CREB5, ANXA5, HNMT, PKM, PNMA2, GEM, MICALL1, PLGRKT, PLIN2, COLEC12, TEF, WNK2, RMI1, SMIM10L2A, CPD, ZBED8, NET1, SLC25A36, ITGB8, ELN, SLC44A1, ARL5B, TP63, RBPJ, GPX7, ABCA8, SSR3, DRC1, SLC12A2, ITGAV, REEP2, SCG5, TMEM108, QSOX2, ST6GALNAC2, MFAP4, SLC37A2, NEXMIF, COL1A1, CFI, GNAO1, CLMP, SACK1G, NWD1, DERL2, TM9SF2, SV2A, AP3D1, CLEC1A, RHOBTB2, NIBAN2, GLIPR1, NAA40, RUNX2, CLIP3, CHRNB3, ZNF232, CCDC86, BZW1, RAB15, ADAMTS4, ITGB4, RRAD, SERP1, AOX1, CDKN1C, FGF10, ARAP3, DDA1, MYLK, PACS2, WASF3, ORC4, CENPP, ATF7IP2, RPL7, LIMK1, GPX8, PDPK1, LIMS2, NDNF, DCAF6, TRPC4, RPL22L1, ACAP2, ARHGEF4, ITGA11, PCNX3, RELL2, TYW3, TSPAN2, BTN2A2, COL6A3, GRAMD1C, RASL12, LMOD1, DENND6B, SIX3, RORB, NRCAM, ABAT, PLAU, PRTG, FN1, KSR2, POGLUT3, AHNAK2, RPL15, CYBB, FYN, TSPAN17, BRF1, RGMB, HAP1, PCDH18, CNNM2, CYBRD1, COL5A1, MIS18BP1, GPR183, PTOV1, WASHC4, SERPINF1, UNC5C, CD69, SYNGR1, ZBTB7B, FA2H, RUNDC3A, PFKFB2, TEKT1, DEF8, ARHGAP33, CD24, KNDC1, RAP1GAP, RCN3, ORAI2, FAM8A1, SPACA9, FAM161A, APPBP2, PITPNM1, DPP7, EPS8L2, PLPPR2, ALCAM, MYT1L, GABPA, YKT6, SMYD2, CRLF1, OLFML1, BCL2L1, SHANK3, WBP2, KLHDC3, SELENOP, PKP2, CKS2, SLC38A5, SMIM13, ACTR1B, ARL1, ADAMTS12, NPY1R, FKBP7, ADCY1, RASL11A, APLP1, ERBB4, FLNB, CCDC3, MPEG1, FABP5, CYFIP2, DNAJC11, VSTM4, SLFN11, VRK2, SLC47A1, TBX18, ATP13A2, GPC6, FCGR2B, SV2B, ATP2B3, LAG3, FGFRL1, FKBP10, CADM2, PNRC1, ZNF280D, IRS2, FLRT3, AP5Z1, HIP1R, TACC2, ABCA1, ADISSP, AGPAT3, CADM4, TSC22D2, GLA, SGPP2, C1QTNF7, KANK4, SVEP1, CEPT1, PLXNB1, RHOT2, GPM6A, CDC42EP4, CAV2, CAMK2B, ABCA4, DNAJC15, CACNA1B, MFAP3L, ATP10A, BET1, CLIC4, SCAMP5, HSPD1, ASPG, NCF4, DUSP8, ITGA8, PPM1A, RNF157, TAGAP, BMS1, CHMP1B, ABLIM2, ST13, NEDD4, RAB2A, FANCL, MANEAL, SPTBN2, CAPRIN1, ROBO2, ADCYAP1R1, WHAMM, RSPH9, SBK1, SAMSN1, EFR3B, STXBP3, WDR81, EXT1, SLC40A1, EMB, NDST1, CHRNE, RANGAP1, BRSK1, MYO7A, DACT1, HFE, BOC, FAM107A, STOX1, FGL2, CLDN2, CMTM4, PLEKHA7, DDX54, CHST15, MAP3K15, SCN4B, GOLPH3L, FOXK1, SCN2A, MROH1, PDE4DIP, DNASE1L3, FOXC2, ZNF185, RPS6KA5, PRPF19, CIBAR2, TGM2, MLC1, AIF1L, SH3GLB1, MRPS25, EMILIN2, TGFBR1, FRY, USP35, SNX18, MYH14, CHEK2, CSMD1, FYTTD1, SRP9, TRDN, HES1, TOLLIP, NES, DSP, LYPLAL1, TNK2, VAMP7, KLC2, AGAP2, FEZ1, MICALL2, ERAP1, LDB2, KDELR3, SEMA6A, ZNF692, DAAM2, DNAAF19, EML4, C2orf72, LRRTM2, PCNP, DNASE1L1, TRIM29, SIX4, SEPTIN8, SLC13A4, CELSR2, SPOCK2, SLC6A8, HES6, GAS7, MORN3, TRAM1, STX1B, GPM6B, ULK2, VEZT, GFAP, PTP4A2, TECPR1, KIF5A, MXRA8, BNIP3L, DGKQ, ATP6AP2, IBTK, GNG2, FLYWCH1, MTSS1, ARHGAP20, NR4A2, TMTC2, SLC41A2, EPPK1, CRACD, SDC2, SPATA33, COL14A1, RPL9, NQO1, COPS8, CTNNA3, TP53I11, B3GNT7, GJB2, KDR, SDHAF3, NUBP2, BAIAP3, CNGA3, KIAA1549L, PTK2B, HDAC11, FHOD1, GDF15, RASD1, DUSP2, SELENBP1, CTBP1, CXCR4, ZNF219, SLC7A1, ARHGEF28, WDR36, CRACR2B, MXRA5, ALX3, TMEM47, NPNT, ASPNAT, PTPRB, PTGER4, MPZL1, ATP7B, SREBF2, SLC27A1, YBX3, HLF, SYP, KIF5C, SH2D3C, XYLT1, CCNO, SYNM, TSPOAP1, JPH1, LIMK2, CYP4X1, VEGFB, MYLK3, MLPH, PRKAA2, ASB6, DNM1, C3orf18, PRDM6, NDRG1, BCLAF1, FAM219A, LMTK3, FGFR3, ALDH1A2, PCMTD1, PPP1R1B, KIF3A, CDC50B, SMPDL3A, HID1, RPS6, SCARA5, DUT, ANAPC2, GDF11, NPC1, MT2A, SCRN1, LARGE2, HEG1, NOS1, ARHGEF26, EEF1A1, ZBTB2, MFSD2A, LRRN4CL, FAM124A, KIF21B, OPLAH, ABRAXAS1, RAPGEFL1, FBXO44, PHF6, HENMT1, PRRG4, FNDC4, SLC4A3, G3BP1, PCDH10, FAM114A2, PPP1R16B, CNBP, MCF2L2, EXTL2, SPRING1, SYTL3, ZCWPW1, RWDD2A, ACVRL1, BTF3, CAMK2A, PALM, TNPO2, NRP2, LINGO2, NRP1, SPTLC3, BAALC, ZFYVE19, IVNS1ABP, ANKDD1B, SPOCK1, CDKL5, GALNT15, ISLR, SMTNL2, EXOC5, IL18, CRISPLD2, HACD4, STRA6, DPYSL3, IP6K3, TNC, CDK18, DDIT4L, ADAM12, RLBP1, HTATIP2, COL15A1, MARVELD3, PCP4, MED15, CLEC2B, ITIH2, DCUN1D2, ARHGAP28, KCNE4, ATF3, CPNE3, NT5DC3, CPT1A, CHSY3, SOX9, UBXN6, HLA-DOA, PDP1, DGKD, WDR5, FBXL7, SPARCL1, CKB, SLC66A3, ASGR1, PPL, COL1A2, CCDC40, RIMS3, CIART, CPA4, TP53INP2, ASRGL1, EFNB1, ENTREP2, WIPI1, PIM3, GLT1D1, SNRNP70, ARL5A, CLDN19, FBXO32, SGCD, POLR3C, RPL12, ANKRD6, CCR9, RGS22, CHST6, DTX3, USP14, RPS6KA3, PLTP, RPS25, MOB1A, UNC80, DBNDD1, SLC35A5, PRKCZ, PRPSAP1, JAM2, TRPC6, PNN, GRIK5, BTBD1, ABCA7, H2AC20, KDSR, ZNF571, ARL9, RNASE1, TIMP4, MTMR2, SERPIND1, LMO2, ANKS1B, NUAK1, THSD4, RPL29, GPR157, PARM1, UBQLN4, PLCB1, MEGF8, INTS1, RPA2, RANBP2, OLFML3, TBC1D15, FMN2, NR2F1, SMG5, CAMSAP1, UAP1L1, CNOT8, CCT5, PDZD4, MN1, CIC, MDFI, TMEM178B, SMPD4, MAVS, DISP2, SLC29A4, BTNL9, OSTC, INPPL1, GPR61, PRODH, JAM3, CD164, GRB7, PRR29, ADPRHL1, SEPTIN3, PGRMC1, BICDL1, KCNIP2, SULF1, DDX51, PYROXD1, PRDM5, LRP4, RIMS4, TMEM97, ZIC3, ADGRB1, ADGRG1, PPP6R2, RGPD8, IFT46, ST8SIA5, SNX2, SPATA6L, DENND2A, GNG4, NACC2, PLEKHH3, TTLL7, PPP2R5B, MOAP1, PCLO, GABRB3, C6orf120, HHIPL1, DNAH5, CUL9, SLC8A2, ARID3B, SPTBN4, AQP4, NR2E1, RPS4X, CREG1, SLC26A11, ARL4D, C2orf92, PRXL2B, TMEM123, ALDH1L2, CLUH, PLCD4, LZTS3, FSTL1, DOK7, PODXL, GAD1, GPT2, JUNB, ADTRP, SLAIN1, PABPC4L, TDRKH, NPHP4, DPH6, CHPF, TOR1AIP1, PAM, FBXO21, ROPN1L, FADS3, SLC24A3, ABLIM3, SEC24D, MAP6D1, ZNF561, ADGRL1, BMAL1, ADAP2, NCOR2, FRMPD4, CDS2, TMEM201, ATP2A3, KIF1A, PPIC, CDK5R1, SUPT5H, AP3B2, KMT2B, SLC2A3, SRGN, MRAP2, PLA2R1, MAP3K8, PDE7B, FGF7, SMIM19, DMD, CACNB1, ATP10B, ANGPTL2, TXNRD2, CDKN2D, SLC22A2, RND2, EHD1, PCNT, RPL6, FRMPD3, PLEKHH1, H2AC6, NF2, LLGL2, USP1, MBNL3, MAPK1IP1L, FMO4, NR5A2, PAMR1, HRK, PACSIN1, MRO, CTTNBP2, SLC2A5, CPT1C, SULT1A2, ANAPC13, B3GNT9, COLEC11, OTX1, TIAM1, NAV2, ZNF334, CPSF6, CABYR, SNAI2, CYB5A, EPB41L2, LRRC73, PEG10, FOLR2, RPL31, FAM184A, APLP2, IRS1, KIAA0930, FOXO4, POFUT2, LMO4, NPLOC4, GIGYF1, CHAF1A, USH1C, ATXN2L, CPQ, HSPB8, MPPED2, LTBP2, COL9A1, SEMA3G, BIN1, RNF112, PLXDC1, HBEGF, CACNA2D3, FAM20A, CX3CL1, SLC45A1, TWIST1, DHX36, C4orf33, DPY19L2, PITPNA, NPTXR, GJB6, TFPI2, CLN5, MLST8, COL5A2, RAB6B, UBE2D3, SEMA4F, PTPN23, UACA, MT1E, CNP, KIF12, LPAR6, CDYL2, CNTNAP1, ZDHHC18, CHCHD10, SDR42E1, ZNF667, CGGBP1, PTPRD, SESN3, FRZB, TELO2, SCN8A, KLF3, HIC1, SLC4A2, HIBADH, GLT8D2, NHERF2, PALLD, RGS9, LMNTD2, S100B, SLC16A4, VAMP3, CXXC4, DGKB, RSBN1, GALM, H1-3, UNC13A, UNC13C, TMEM129, MCU, IQSEC3, TSPAN18, CLASRP, CCNG1, ZNF385A, PTPRZ1, NCS1, ZNF718, IZUMO4, SORT1, SERPING1, HK1, CYYR1, H1-4, NDFIP1, RAPGEF4, ZBTB18, MID1, ETNK2, SLC25A22, PCDH11X, FAM135B, RGS16, WSB2, WDR90, HS6ST1, FAM181B, SERPINH1, CALCRL, CYP39A1, APLNR, IGSF6, SFRP2, ANKRD36B, NRXN3, TMBIM6, SCN9A, SIPA1L3, ARMC10, ENO2, AKAP12, AKAP8L, EDIL3, FAM81A, MAP7D2, DENND2C, SOX13, INAFM1, RETREG1, XBP1, ESD, PDE1A, NYNRIN, NBEAL2, TMEM132A, ESPL1, MFSD6, RHOU, TMCC2, ZBTB7A, EID1, RAI1, DNM3, FAT4, VANGL2, GFOD1, IGSF11, LONP1, POPDC1, DCLK1, MTHFD1L, H4C2, TYRP1, ENPEP, C1orf21, WWOX, ZFAND2A, RPAP3, CSNK1D, SRBD1, LRP8, OMD, NFIX, TRIM35, TIMP1, GATD1, MTSS2, GATA6, TMEM230, EPHA4, JCAD, PLAT, GDPD5, PIGK, MAP3K9, SEPTIN11, H3C1, FGF1, ZNF319, C5orf15, MBOAT1, NBR1, CAV1, RYR2, RBP1, PPP6C, MYLK4, RAB17, METTL24, ZNF850, USP27X, CDH2, IL1RN, HSPB1, ITPR1, MPRIP, NNAT, NEIL2, PPP1R26, THRB, ACAP3, MAPK8IP1, TUBB4A, ECM2, MTCL1, ABTB1, ZC3H7B, MYH11, ATP1B2, STAM2, ARRDC1, IER5L, BMP5, ADM, IL6ST, KLHL29, ACSF2, PARD3B, KIAA0319, DYNC1I1, APOD, WNK4, FBXO41, RIPOR1, FNDC3A, TCF21, GNG12, UCHL1, NLGN4X, KCNJ3, IGSF10, SETBP1, FSIP2, PPFIA3, CHD5, DOCK8, SDCBP, MMP14, FIGN, COL6A2, EDEM3, SUCLG2, AFAP1L1, PLEKHB1, SIGLEC10, IBA57, PIK3CA, NCAM2, YWHAQ, DMTN, PGP, YPEL1, STX1A, RTRAF, SH3BGRL, STEAP4, TMEM164, C16orf89, BCR, BAZ2A, NFATC1, MAN1A1, ID1, SLC35D2, B4GALNT1, NBN, GPC1, C8orf34, PTPRN, EBF3, C10orf105, SPOCK3, COL9A2, GNAZ, IFNLR1, SLC25A39, NEK10, CRABP2, CNTNAP5, LUM, TMCO4, ACTL6A, LONRF2, SRCIN1, MTMR6, SH3BP5, FOSB, GRHL1, NOVA2, ZNF423, SPCS3, EEF1A2, CLDN11, KDM4B, HPCAL1, TGFBR3, FBXO2, PGR, TRAK2, RBPMS2, PRUNE2, SLC27A4, FTL, CXCL1, DTHD1, CDC27, OSTF1, SLCO3A1, MYO1B, PRDX3, FERMT2, FAAH, TANGO2, GBA2, FGD5, SUGP2

Column: 11357_2021_329_MOESM3_ESM.xlsx-Edited_results_gene_expression-Unnamed_1
Caption: the 15 samples (G50 (n=5), G60 (n=6), G70 (n=4)) resulted in 380 million reads (**2**)  (XLSX 217 kb)
Genes (1639): FAM181B, IFT25, SAP30BP, FRAT2, SELENOP, TRIM35, GRIN2A, MYO1B, APLP2, DBNDD1, PLEKHG3, VEGFB, PCLO, NFASC, KIF21B, TMEM38A, C8orf34, WDR81, EML4, TSPAN18, CLMP, WSCD2, SMIM13, ACVRL1, ITM2B, ASRGL1, RYR3, CD69, RPL31, IRS1, C14orf132, VAMP7, MDK, DNM3, SNX18, LYPLAL1, PPARG, KCNH3, GPX8, DMAC2L, ARHGAP28, POLR3H, RBP1, SLC29A4, APCDD1, WHRN, NPC1, PLBD1, PITPNM1, GPM6B, SLC30A6, DISP2, BMS1, ACSL3, ABRAXAS1, C16orf89, ADD3, SYT13, TBC1D1, PAM, GALNT15, GAB1, ALDH1L2, MTHFD1L, CLUH, SYNC, KRABD3, GYS1, RPA2, MT1M, ARMC10, TM9SF3, INAFM1, HSPB7, CACNA1B, SDHAF3, PABPC4L, BNC2, IQSEC1, FOXC2, PLA2R1, CIC, CDK5R1, FOXK2, RANGAP1, FAM162A, SMIM10L2B, MAP3K15, CKMT2, ERGIC2, CD83, PHRF1, SV2A, ADAMTSL1, ZFYVE19, EPS8L2, CDH12, EMILIN2, TANGO2, SIGLEC10, SLC6A20, STEAP4, SLC25A39, HHIPL1, SLC4A8, HFE, PLAU, MCF2L2, FIGN, H1-3, SUGP2, LHFPL2, CCNG1, STXBP6, SH2B1, ZC3H7B, SLC7A1, OPLAH, TBC1D15, GNAO1, LRCH1, TMEM97, COBL, LRRN4CL, RCAN1, PDZD4, NEIL2, RGR, FAM219B, MMP14, NHERF2, SNX2, ATP6AP2, HIBADH, PLEKHB1, GLUL, SPATA33, HACD4, DNAH10, AQP4, MSI1, CYP4Z1, PITPNA, PCDH1, CLIP2, MOB1A, WDR90, RWDD2A, SLC27A4, TFPI2, WASHC4, MAP6D1, SERPINF1, SUCLG2, CGGBP1, BAIAP3, LRRC3, LARGE2, SPCS3, TWSG1, PDK4, RAB17, SHANK3, WNT2B, GPR183, DACT1, LRRC10B, MIS18BP1, SLC2A5, MLPH, PDE4DIP, ST13, TNPO2, FNDC4, MFAP4, CNOT8, RPS6KA5, CLEC1A, PPP1R13B, GDPD5, SH2D3C, ATF3, GPT, TPRG1L, HTATIP2, LIMA1, FAM135B, PODXL, FOLR2, YPEL1, TMOD1, ANPEP, MORN3, ELN, SOX2, RPL6, MRGPRF, PLCD3, ANKRD18A, OBSCN, NACC2, ENPEP, GABPA, PRG4, POU6F2, NDRG4, TXNRD2, ADORA1, GNAZ, PTPRZ1, ADCYAP1R1, ASPG, KIF12, LRRC8A, MT1E, MYLK4, MARCO, GDI2, IQSEC3, MT-CO2, RGS16, SIX3, DOK7, KSR2, WNT5A, RPS4X, PLEKHH1, CHMP1B, SRCIN1, DUOX1, ATF7IP2, DRC1, SERPIND1, TUBB, TNC, C4orf33, PLTP, CHEK2, ZNF850, BRSK1, TMCO4, MLXIPL, SORD, H2AC20, GNG7, TP53I11, ITGA9, MT-ND3, SCARF1, TOR1AIP1, MT-ND1, DNASE1L1, WDR13, SDR42E1, ATP7B, MYOCD, ZNF692, PARM1, SLC47A2, LAG3, FAAH, SPRED3, DDX54, PADI2, JAM3, FAM193B, TSPOAP1, CAPN15, SH3BGRL, CXXC4, RGS22, TOM1L2, FGFRL1, SNAI2, GRAMD4, CRISPLD2, GAREM1, ST6GALNAC2, CHST6, EPHA4, NIM1K, VPS9D1, RNF157, ABLIM2, VWA5A, AHI1, CFAP210, IFT46, NOVA2, ADISSP, ADGRB2, RPL19, GNPDA2, HSD17B14, NUAK1, NT5DC3, CYYR1, WASF3, CHCHD10, ENTREP2, ANXA2, PHLDA1, ATP1B2, RUNDC3A, FBXO32, TTC7A, NEK10, GUK1, LIMK1, HMCN1, FN1, PLEKHH3, KCTD17, SLC44A1, ZNF319, ACTL6A, CTSK, BAZ2A, BAIAP2, CALM1, NRG3, NR2E1, PEG10, CDK10, MPZL2, PTPN23, WSB2, KCNA5, CACNB1, CDHR3, ADGRG1, SLC16A2, RPL11, DSCAM, CHGB, DNM1, TMEM201, TMEM123, ZBTB18, ULK2, TIMM8B, PRKAR1B, FGF7, CNNM2, SERPING1, HES6, ACTR1B, MAF, SPTBN2, NDFIP1, ROBO2, RPS25, HK1, PACS2, KIAA0513, RAB31, TSHZ2, TBX3, ABCB9, SGSM2, CNTNAP1, ITGAV, SCN9A, HLA-DOA, ITGB8, APC2, SGK1, PTPRB, NECTIN3, BTF3, SCUBE1, ANGPTL2, SEC24D, CD164, RNF207, STEAP2, GPR61, C1orf21, HES4, BET1, EEF1A2, NCS1, BRCC3, RPL24, MAPRE3, KDR, DNAAF19, CCDC57, CRB1, MELTF, MARCHF2, PRKD3, ZIC3, ZCWPW1, TCF21, UBXN4, LIMS2, RHOT2, BHMT2, SLC22A3, CHD5, TGFBR3, CTTNBP2, LTBP2, TNFRSF14, GJB2, ASNS, ABI3BP, NR4A2, CRACD, SLCO3A1, SLC35A5, FSTL1, VANGL2, LMTK1, MXRA5, EXTL3, UST, KIF1C, GEM, MAGEE1, USP27X, HSPG2, SLC38A5, WNT11, CCND3, RIPOR1, PNN, SLC9A7, CDKN2D, ADCY4, WNK4, DMTN, TRPV4, JAM2, ZNF571, GAS7, ADAMTS1, BARX2, STX7, SPARCL1, ZNF677, MAST3, GPC1, PTP4A1, COL5A1, SLC7A5, STX1A, DENND2C, MAOA, PCARE, OGN, JPH1, ETNK2, TWF1, MYLK3, WNK2, ZNF385A, TMEM132A, SNTG1, COL2A1, FBXO44, SLC47A1, FGFR3, FBXO2, DCLK2, ZNF280D, SLC1A1, DNASE1L3, BRF1, NBR1, RGPD8, COLEC11, SIN3B, EFR3B, ALDOC, TIPRL, SLC25A22, LGMN, SLAIN1, CKB, DUSP2, CDC27, PLXNB1, DPP7, SAR1A, RORB, KIF3C, ABCA2, LONRF2, CX3CL1, HPCAL1, NLGN4X, FKBP7, CDC25B, GPRASP1, RYR2, SLC41A2, YWHAQ, CMTM4, ERAP1, NPNT, TP53INP2, TRAM1, RGS5, ANAPC2, TSN, MYT1L, RSPH1, CDH1, LRRN2, NFIX, GRIK5, TSPAN2, SAMSN1, FABP5, ANKAR, FAM114A2, SPHK2, RHOBTB1, SLC66A3, SLC2A3, MAPK1IP1L, SERTM1, CAMKK1, VSTM4, MICALL2, BMP5, EXOC5, CIART, RPAP3, KLHL26, RPL22L1, KCNIP2, PPIC, MARVELD3, FRY, SYPL1, SCN8A, STUM, CLDN19, TECPR1, CERS4, AGPAT3, NAALADL1, SCD, GFOD1, KNDC1, GNLY, EMP1, LRRC73, MRC2, RNF112, GNG2, SUPT5H, SDCBP, PRUNE2, CAPRIN1, RAB3IL1, PCDH10, ZNF648, DLGAP1, NR2F1, ADTRP, PRTG, ANKS1B, CHPF, MPZL1, COL6A3, NBN, RPS6KA3, EBF3, FOXK1, ISLR, PRPF19, HIP1R, FMO4, CPSF6, KANK4, SRBD1, OCRL, SYNE3, RNF187, KLHDC7A, COL1A2, SYP, CDC42EP5, CRPPA, TBX18, SFRP2, HSPH1, MRPL11, APLNR, OSCP1, TYW3, ANO6, CAV2, RND2, CYP39A1, SHBG, SLC13A4, MAVS, PCOLCE, ANKRD6, CCR9, DES, LMO4, FERMT2, MN1, FAM124A, CDC50B, DUSP8, COL15A1, OSTC, REEP2, RCBTB2, IGFBP2, NFATC1, NBEAL2, PLEKHG1, CDHR5, KIF5A, COL6A2, TWIST1, PCP4, CTNND2, RGMB, DNAJC11, DMD, CMIP, PTPRN, LDB2, RPL30, KLHDC3, ZNF334, BNIP3L, DDIT4L, THAP12, RTN4RL1, DAD1, UBN1, ITIH2, CSE1L, MOAP1, ECM2, PTGER4, OLFML2B, PDCD6IP, CCT5, SYNM, SMPDL3A, SAMD11, PRDM6, DPH6, PCNX3, UBXN6, SYTL3, CCDC86, SAP18, ADGRB1, FAM20A, GNG12, ITGB4, IGSF6, TRPC6, TBX15, SEPTIN8, UNC13A, SORT1, DAPK2, NYNRIN, CRACR2B, RLIM, USP1, STRA6, UBXN11, SLC37A2, CPNE3, SMPD4, TMEM259, LILRB5, NCF4, PLPPR2, AKIRIN1, PRDM5, PKP2, KMT2B, SCN2A, NET1, WARS1, CYBRD1, DOC2B, MFAP3L, CD24, PRR29, THSD4, CRLF1, FPR3, MRPS25, LYNX1, TSPAN6, PLCB3, ARHGAP20, NES, RAI1, WDR5, PCMTD1, RRAD, DCUN1D2, LCORL, FAM169A, MAOB, ABCA4, NECTIN1, KDELR3, THRB, MAN1C1, HMGN1, RELN, CDS2, NAPEPLD, EPPK1, RBPJ, RHPN1, PPP1R26, FYN, SPRING1, GNB4, DHCR24, CLASRP, CRABP2, CCDC3, C3orf18, MPEG1, SHC3, SNRNP70, TNFRSF10B, ORAI2, INPP5E, GRB7, ASB6, CLTC, NQO1, SERPINE2, SIPA1L3, TRPC4, PDE7B, MCU, DGKB, EFNB1, EDN1, SH3GLB1, PALLD, BCKDHB, MYORG, ABTB1, DNAJC15, BIN1, NID2, PRPS2, TDRKH, ASF1A, MICALL1, SLC45A1, PHF6, UBQLN4, MYO7A, POP5, NCOR2, HBEGF, GJB6, NR5A2, CTBP1, AGFG2, MAP3K8, SLC27A1, PCNT, TMEM178B, CLIC4, DLG4, INTS1, NDNF, FGF10, HES1, DNAH5, FA2H, RPL9, SORBS3, AFAP1L1, XBP1, NSG2, NEXMIF, TOP1MT, MDGA2, ESRRB, COL9A1, GPX7, RAPGEFL1, AOX1, NRCAM, ZIC2, FRMPD3, GTF2IRD1, ABCA8, SLC25A18, ESPL1, LINGO2, PARD3B, HSPA6, CDKL5, ME3, TDRD9, RGS1, CREB5, ATP13A2, H4C2, XYLT1, JUNB, HS6ST1, SEPTIN7, LIMK2, AP5Z1, VEZT, SLC12A2, CTNNA3, DCAF6, SPTLC3, RGS9, PRXL2A, PTOV1, HAP1, FLRT2, CDK18, DDX51, FLYWCH1, FYTTD1, KIF5C, SGCD, CMBL, VIM, RAPGEF4, FAM107A, PLIN2, LRRC17, TEAD1, RCN3, NCAM2, GGT7, PCDH11X, GDF15, APOD, PPP1R1B, NRP2, KLHL21, LMO3, LRP4, NRP1, EFNA5, POPDC1, ANKRD36B, MAP7D1, STOX1, ADPRHL1, SUCO, GABRA4, RBM38, BICDL1, FAM184A, DYNC1I1, SCN4B, NBPF12, GLT8D2, SLX4, SMIM19, COLEC12, CDK5, RHOU, TMOD3, TMEM108, BOC, ZBTB7B, SMG5, CADPS2, ARHGEF26, NUDT21, SLC26A11, OSTF1, LMOD1, RGS11, NADK, TMED2, UAP1L1, RPS12, ECE2, PTK2B, FAM161A, ROGDI, HLF, SIX1, MIMS2, MKNK2, MPP2, MAP4, FSIP2, LLGL2, MXRA8, CEND1, FBP2, MAN1A1, SEMA4F, CENPP, FBXO41, METTL24, FTL, ADAM12, SYT1, LPAR6, MVD, FLRT3, PRRG4, ORC4, SLC16A4, MTMR6, PHIP, ARL9, GFPT1, LMO2, ITPKB, RBPMS2, LONP1, TP73, RSBN1, ZMIZ2, NIBAN2, MYLK, PLEKHA7, CIBAR2, RASD1, PGBD5, WSCD1, DIO2, USP14, RPL7, CUL9, SCG5, WWOX, B3GALT5, S100B, EFEMP1, KLHL29, CABIN1, TSC22D2, BTN2A2, EPB41L2, HID1, RPS18, FSD1L, SOX9, LRSAM1, AKR1C8, RPL15, CLOCK, DENND2A, SLC8A2, JCAD, LANCL1, RELL2, ITGA8, HMGB1, LUM, SWT1, MLC1, PPL, SPOCK2, NACAD, NUDT16, LMTK3, UBE2N, SH3BP5, SYNGR1, PLCB1, SLC29A2, CACFD1, ITGA7, CNTNAP5, TACC2, SOX12, CRABP1, ASIC1, CASP10, AGAP1, YBX3, FAT4, DSP, CHRNA7, ANKDD1B, GAD1, CXCL1, TSEN34, TIMP1, CLEC10A, RTRAF, SCRN1, FCGR2B, KIAA0930, RMI1, CCNO, OMD, CACNA2D3, FAM81A, DDA1, USP2, IVNS1ABP, EHD1, GPRIN2, MROH1, TMEM132B, TYRP1, TNK2, ADAMTS9, FNDC3A, ACBD7, DTNA, HENMT1, COPZ2, UBE2D3, DCLK1, ATXN2L, NDST1, CLIP3, APLP1, SLC2A1, GPT2, EID1, PPP1R9B, EIF4A3, NCEH1, COL14A1, POLR3C, STT3B, RIMS3, GPM6A, RAB2A, NF2, XPO1, B3GNT9, GATD1, DHX36, EXTL2, PIM3, CYP3A5, RGS12, SLC24A3, ACSF2, PNMA2, SLC25A42, ASGR1, MANEAL, MRAP2, AP3D1, ABCC1, MAP3K11, NMNAT2, SGPP2, PLLP, ARRDC1, SPTBN4, MTMR2, RHOBTB2, ULK3, RAB15, FRMPD4, SGTA, EDIL3, ADAMTS12, RAB6B, ULK1, ADCY9, PRXL2B, MAPK8IP1, MGP, PCNP, AHNAK2, DENND6B, NOS3, PGRMC1, GIT1, ITPR1, YKT6, NWD1, SOCS3, SYT11, FKBP10, ABAT, CKS2, SBK1, AKAP8L, DPYSL3, SPATA6L, CDC42EP4, TM4SF18, PLXDC1, QSOX2, HNMT, TMEM106B, LRP8, ALX3, LAMA3, CREG1, FGL2, DOCK8, NDRG1, PPP2R2C, DUT, IBA57, SOX13, ADAMTS4, PDPK1, CDYL2, SHISA5, PDP1, IFNLR1, ZIC1, RASL12, EIF3E, SLC43A1, FASN, CELF4, ITPK1, ANXA3, CAMSAP3, NPY1R, SOSTDC1, SIX4, PPM1A, ZFPM2, TPPP, MPZL3, EMB, PPFIA4, KLF3, ANXA5, WNK3, ASB13, TELO2, IP6K3, PALM, HSPD1, CRELD1, TNIK, PRKCZ, PLGRKT, FRZB, CYBB, CHSY3, MT-ND2, UBE2Q2, STX1B, ATP6V0E2, GNG4, MT2A, SETD1A, THBS2, ITGA11, C6orf120, ZDHHC18, CDHR1, C1QTNF7, FOXP1, FHOD1, AGTR1, TUBB4A, TIPARP, WDFY1, IFT70A, CNP, SLC4A2, RBFOX3, GLUD1, IRS2, CYB5A, TRIM26, SCARA5, MEGF8, SLFN11, ZBTB2, ORC3, TOLLIP, CCDC88B, SEPTIN3, CDC23, BCR, FOSB, NAA40, XRCC3, MFSD2A, SEPTIN11, STXBP3, MED15, GPR157, SERP1, GIGYF1, MID1, NUBP2, CFH, EXT1, TMEM184B, ALDH7A1, SCAMP5, CMPK1, MTSS1, RNF152, OLFML1, ALG13, ALCAM, NOS1, GRHL1, MAN2A2, CDIP1, MPRIP, LRAT, RPS6, SLC38A2, PPP1R16B, ECEL1, NPTXR, USH1C, CCDC85C, RPL12, MFSD6, KCNJ2, MBNL3, TRIM29, GPC6, ADGRB3, RETREG1, HSPB1, H2AC6, IER5L, SPOCK1, CSPG5, IBTK, WHAMM, B3GNT7, RLBP1, PPP1R12C, RAP1GAP, UNC80, CNGA3, GTPBP6, AKT1, FAM8A1, ARL5B, C2orf72, CDKN1C, FEZ1, PLSCR4, PLAT, DAAM2, UNC13C, TSPAN17, SULF2, SAFB, LETM1, PPP6C, NUCKS1, PRKAA2, ZNF667, CSMD1, SLC6A17, MLST8, LINGO1, SMYD2, DTX3, TMEM230, H1-4, CYFIP2, NRSN2, TP63, ZNF561, CNBP, CYB561D1, DNASE1, ATP10B, CAMK2A, SMTNL2, FOXO4, HIC1, FGF1, ARID3B, ARL4D, GOLPH3L, OLFML3, RNASE1, PIGK, TIMP4, TM9SF2, KDM4B, ADM, LRRTM2, ADAP2, CXCR4, SDC2, RUNX2, SLC35D2, MPPED2, PRR14, GABRB3, ST8SIA5, CA11, PCDH18, FAM219A, MTSS2, SLCO1C1, CYTIP, SLC6A8, SLC22A2, WIPI1, ABCA7, SLC25A23, CTSO, KIAA0319, JADE1, ESD, TFCP2L1, TBL1XR1, OTX1, CABYR, ABR, ATP2B3, SULT1A2, REC8, SLC4A3, TGM2, TMEM47, PLD1, ATP2A3, GALNT18, USP35, ADAMTS3, TEKT1, GJA5, FAM131A, TTBK1, FGD5, MARCKS, CHI3L1, KCNMA1, KCNT2, TAOK2, ARAP3, SAMD15, DEF8, PKM, EDEM3, ACAP3, HSPB8, PGR, ZFYVE21, PPFIA3, FMN2, AKAP12, PRDM16, PFKFB2, PAX6, KIFC2, DERL2, G3BP1, DPY19L2, DPY19L1, SESN3, TEF, TIAM1, GPR37L1, RPL29, ZBTB37, ATP1A1, EMILIN1, KCND3, MAP2, GBA2, BMAL1, CDH3, CDON, CADM4, CMTM7, ANAPC13, GRAMD1C, CBX6, HEG1, PDE1A, TMTC2, SRGN, CGNL1, MYH11, IGSF11, ASPNAT, ADGRL1, GAS2L1, SPACA9, CDH26, FLNB, PGP, BZW1, DGKQ, TAGAP, NNAT, SLC25A36, HRK, GFAP, UCHL1, SGIP1, CASKIN2, ZNF423, B4GALNT1, FGD6, CLDN11, SPOCK3, TTLL7, RNF44, BTNL9, IL18, PSD2, C10orf105, CDH2, SBF1, ENO2, CHAF1A, LMNTD2, FAM13C, SGMS2, PEAR1, CLN8, RAB39B, SREBF2, SACK1G, GLIPR1, POFUT2, STAM2, FANCL, WARS2, PLIN4, FBXO21, FBXL7, POLB, ADARB1, ARL1, ARF4, B4GALT6, LAPTM4B, CEPT1, PRDX3, ACAP2, BCAR3, HDAC11, COL5A2, CALCRL, NEDD4, C11orf71, CFI, CPT1C, ACER2, SELENBP1, RASL11A, FXYD5, ROPN1L, COPS8, GPAT3, WBP2, CLEC2B, SERPINH1, ERBB4, SSR3, ARHGEF28, CEP250, C5orf15, BCLAF1, ABCA1, SLC40A1, IL6ST, KCNB1, INPPL1, CPXM1, PRICKLE1, ID1, ABLIM3, UNC5C, IGSF10, EEF1A1, RANBP2, ADCY1, CLN5, NPLOC4, MDFI, AGAP2, IZUMO4, PPP2R5B, KIF3A, SALL4, ARL5A, ALDH1A2, WDR36, PAMR1, TRAK2, PRR12, IL1RN, SYNPO, SCARB2, NAV2, CAMSAP1, ARHGEF4, AIF1L, MAP7D2, GATA6, TRDN, FYB1, FRMD6, OSR1, NPHP4, MAPK8IP3, SEMA3G, CCDC40, PTPRD, GALM, APPBP2, SRP9, VPS37A, MAP3K9, ARHGAP33, ZNF718, SETBP1, VAMP3, AP3B2, TMED10, PHYHIP, BCL2L1, CPD, SV2B, CCDC14, ATP10A, RAB10, SVEP1, BAALC, WDR86, VRK2, ZBED8, DPYD, CHRNB3, MRO, H3C1, CAV1, TMEM164, SLC35G1, MAP3K10, CYP4X1, KCNE4, EZR, PRRC2B, PYROXD1, CPA4, ATG13, UBL4B, TMBIM6, ZNF185, KLF4, NRXN3, FKBP14, MAPT, SELENOT, CADM2, ZNF232, ZBTB7A, SEMA6A, PLCD4, MTCL1, SCARB1, PI4KA, C2orf92, RIMS4, SRRT, ZFAND2A, TGFBR1, KIAA1549L, SESTD1, HNF4A, BTBD1, PTBP3, SDC3, PNRC1, FUCA2, COL1A1, AKR7L, KIF1A, POGLUT3, MCMBP, PTP4A2, SYNDIG1, RSPH9, PPP6R2, MLLT6, FADS3, THOP1, TMEM129, KDSR, ARL4A, MBOAT1, CLDN2, EBF1, SLC26A2, UACA, PRPSAP1, KLC2, CSNK1D, DTHD1, NAALAD2, CLCN7, COL9A2, ZNF219, CAMK2B, CHRNE, CELSR2, MYH14, PIK3CA, SULF1, PACSIN1, GDF11, HS1BP3, SLC14A1, CHST15, NPM1, PDGFRL, TMCC2, KCNJ3, CPQ, GLT1D1, DGKD, CPT1A, GLA, SMIM10L2A
